Gene lists read by software from the paper's tables and supplementary files (Rummagene). Names were converted to human gene symbols, whatever the organism studied; row order is not kept.

Genes (8): C12orf57, C6, C9, C4A, C5, C3, C7, C2
Column: main.nxml--
Caption: of the literature. As a result, comprehensive 12 criteria are determined and given in **Table 1**  Considered criteriaC1C2C3C4C5C6C7C8C9C10C11C12

Paper: PMC9212444
